Gene lists read by software from the paper's tables and supplementary files (Rummagene). Names were converted to human gene symbols, whatever the organism studied; row order is not kept.

Genes (6): ELN, NOTCH1, FLNA, VEGFA, GATA4, ACTA2
Column: jcdd-09-00122.nxml--Implicated_Genes

Paper: PMC9144171
